Paper: PMC8390444
Source: Rummagene, which extracts columns of genes from supplementary tables. Genes are given as human symbols even where the study used another organism, and not in the table's order.

Column: NIHMS1717925-supplement-Supplementary_Table_4.xlsx-Tab_Information-Tab_Name
Caption: tandem G-box in the upstream region of hsp70–1 (Fig. 2e, Extended Data Fig. 7, **Supplementary Table 4**)  PfAP2-HS ChIP-seq peaks in cultures exposed to heat-shock or under control conditions.List of peaks with a MACS2 Score greater than 100 in any of the replicates, with values for each individual replicate, and peaks identified in each individual sample with a qvalue<0.01
Genes (7): SLC44A4 SLC44A3 SLC44A5 SPTA1 SLC44A2 SPTB SLC44A1
